Paper: PMC9993430
Source: Rummagene, which extracts columns of genes from supplementary tables. Genes are given as human symbols even where the study used another organism, and not in the table's order.

Column: v1.xml-Table_1-Gene
Genes (10): TSPAN5 TESC MXI1 LGALS3 NFIX TMCC2 OSBP2 GMPR GPX1 TLR2
